Paper: PMC8639223
Gene lists read by software from the paper's tables and supplementary files (Rummagene). Names were converted to human gene symbols, whatever the organism studied; row order is not kept.

Column: Table_2.xlsx-sharedDMRsAll-Unnamed_11
Caption: In total, there were 838 shared DMRs (**Supplementary Table 2**)  Click here for additional data file
Genes (674): ACOT11 ACRBP ACSF3 ACSL1 ACTN1 ACVR1B ACY3 ADAM18 ADAM28 ADAM7 ADAMDEC1 ADGRG1 ADGRG3 ADORA2A ADORA3 AGO2 AIG1 AIM2 AKAP7 AKR1B15 ALKAL2 AMT AMZ1 ANGPT2 ANK1 ANK3 ANKLE2 ANKRD44 AOPEP APBB1IP APLP2 APOBEC3H AQP12A ARHGAP24 ARHGAP45 ARHGEF18 ARHGEF7 ARID5B ARL4C ARSG ASB2 ASCL2 ATN1 ATP2A2 ATP2B2 ATP8B2 ATXN7 BACH2 BATF BATF2 BCAS3 BCL11B BCL2L1 BCL6 BCL7A BGLAP BICD1 BIN1 BMP10 BRD4 BTBD10 BTLA C10orf105 C11orf21 C16orf82 C1orf162 C1orf216 C1orf53 C20orf204 C22orf15 C3 C4orf17 CA5A CALD1 CAPN2 CARNS1 CBFA2T3 CCDC57 CCDC62 CCL5 CCND2 CCR5 CD160 CD2 CD200R1 CD226 CD247 CD28 CD300LB CD3D CD3G CD4 CD44 CD5 CD59 CD6 CD63 CD7 CD70 CD79A CD80 CD82 CD86 CDC14B CDC25B CDC42EP3 CDH11 CDK2AP1 CDKL1 CDKL4 CDKN1A CDYL CELF2 CEP295NL CES5A CFAP73 CHSY1 CISH CLASP2 CLC CLDN9 CLIC3 CLSTN1 COPS8 CORO1A CORO1C CPEB3 CPED1 CRYBG1 CSF2 CSMD2 CSNK1E CTNNBIP1 CTNND1 CTSB CTSH CUTA CXXC5 CYB561 CYB561A3 CYB5D2 CYP1B1 CYSLTR2 DACH1 DAD1 DCT DDR1 DENND2D DGKA DGKH DHRS3 DHX16 DIXDC1 DMRT2 DMXL2 DNAH10 DNAJC6 DOCK10 DPEP2 DPP4 DSE DST DUSP16 DUSP4 DUSP5 DUSP6 DYNLT4 DZIP3 ECSCR EDAR EEIG2 EEPD1 EFHB EGLN3 ENTPD1 EPHA4 ERCC3 ERI1 ESR1 ESRRG ETFB ETFBKMT ETS1 ETV6 ETV7 EVPL EYA2 EYA3 F2RL1 F2RL2 FAM107B FAM133B FAM13A FAM50B FAM53B FAM76B FAR2 FAXDC2 FBRSL1 FCRL3 FES FGL2 FGR FIGLA FILIP1 FKBP5 FLOT1 FNDC3A FOSL2 FOXN3 FOXP1 FPR2 FSAF1 FURIN GAB2 GABRG3 GALC GALNT5 GARIN2 GAS7 GATA3 GATAD2A GJD2 GNG7 GNGT2 GNL1 GP1BA GP5 GP9 GPR55 GPR68 GPR87 GPX4 GRB7 GSDMD GSN HAL HAUS5 HAVCR2 HDAC4 HDAC5 HECA HERC6 HEXB HIC1 HK3 HLA-DPA1 HLX HMGA1 HMX2 HOPX HOXB2 HOXB3 HPCAL1 HPGDS HPN HS1BP3 HSD17B8 HSF4 IBTK ICAM2 ID2 IDH2 IER3 IFFO1 IFIT3 IFNG IFNGR2 IGF2BP3 IKBKE IL10 IL12A IL12RB2 IL13 IL16 IL17A IL19 IL1RN IL21R IL23R IL24 IL32 IL5RA IL6R INPP5A INPP5B INSIG2 IQGAP2 IRAG1 IRF5 ISG20 ITGA6 ITGAL ITGAM ITGAX ITGB1 ITGB2 ITPKB ITPR1 JAM3 JARID2 JCAD KAT6B KAZALD1 KCNK1 KCNN4 KCTD5 KDM2B KDM8 KIAA1671 KIAA2012 KLF6 KLF7 KLF9 KLRG1 KRT33A KRT86 KSR1 LAIR1 LAMA3 LAT LAX1 LDLRAD4 LFNG LGALS1 LGR6 LHPP LHX9 LIME1 LIMK1 LMO7 LOXL1 LPAR5 LPGAT1 LPIN1 LRRC32 LRRC7 LRRTM2 LTA LTBP1 LTC4S LTK LUC7L3 LYSMD2 LZTFL1 MAD1L1 MAFG MAK MAML3 MAP1A MAP1LC3B2 MAP3K6 MAPKAPK3 MBD4 MCMBP MDFIC MEF2D MEGF6 MEOX1 METTL9 MGAT4A MICAL1 MICAL2 MITF MME MOV10 MPG MRPL37 MRPL4 MSI2 MTF2 MTURN MYL9 MYO1C MYO1F MZB1 NADK NANOS2 NAXD NBL1 NCF4 NCK2 NCMAP NCOR2 NDRG1 NEDD1 NEDD4L NEGR1 NFATC4 NFKBIZ NHERF2 NIBAN1 NIBAN2 NIBAN3 NID1 NINJ2 NIPAL3 NKD1 NKG7 NLRC3 NOL3 NOTCH4 NR2F6 NR3C1 NR4A2 NRP2 NUP210L NWD1 OCA2 OCSTAMP ODAPH OR10J5 OR1C1 OR1G1 OR4E2 OR5AU1 OSBPL10 OTX1 P2RX1 PACS2 PALLD PANK4 PARP9 PARVG PC PCBP3 PCSK6 PDCD1 PDE4A PDE4B PDE6A PDGFC PFKFB3 PHLDB2 PHLDB3 PIGP PIK3AP1 PIK3CD PIK3R6 PITPNM2 PLA1A PLAC8 PLCB4 PLCG2 PLEK PLEKHO1 PLK3 PLXNB1 PNOC POU2F1 PPCDC PPM1N PPP1R15B PRDM1 PRDM10 PRDM13 PRDM2 PRDM8 PRKAR1B PRKCA PRKCZ PRMT2IP PRR5L PTDSS2 PTGER2 PTGIS PTGR2 PTP4A2 PTPRC PTPRCAP PTPRE PWWP2B PYM1 RAB30 RAB44 RABGAP1 RABGAP1L RAD23A RALGAPA2 RALGPS2 RAPGEF3 RARA RARG RASA3 RASGRP4 RASSF3 RASSF5 RBM47 RCAN1 RDH10 RGS12 RGS3 RHOH RIPOR2 RNF144A RNF166 RPA1 RPP25 RPTOR RRM2 RSPH6A RTN3 RTN4 RUNX1 RUNX2 RUNX3 RXRA S100A13 S100P S1PR1 SATB1 SCARF1 SCD SCIMP SCML4 SCNN1A SCO2 SCRN1 SCYL3 SELENOP SELL SEMA4A SEPTIN9 SERPINA3 SERPINA4 SESN3 SFXN1 SH2D4B SH3BP5 SH3BP5L SH3TC1 SHANK2 SHC4 SHH SIM1 SIPA1L1 SIT1 SKI SKIDA1 SLA SLC12A8 SLC15A4 SLC16A3 SLC20A2 SLC23A1 SLC25A19 SLC25A25 SLC2A9 SLC43A2 SLC48A1 SLC5A2 SLC67A1 SLCO3A1 SLFN13 SMAD3 SMARCA2 SMARCD2 SMCO4 SNX20 SNX9 SOCS1 SOCS3 SORL1 SOX6 SPAG7 SPATA13 SPATS2L SPDYC SPECC1 SPEF1 SPMIP6 SPOCD1 SPRY2 SPSB1 SRC SRSF5 SSBP3 SSH3 SSPN ST6GALNAC1 ST6GALNAC4 ST7 STARD13 STAT5A STK32C STX7 SUSD1 SVIL SYNGAP1 SYTL1 SYTL3 TAF1B TAGAP TAP1 TAP2 TBC1D22A TBC1D31 TBCD TCIRG1 TCP11 TET2 TET3 TFAP2E TFEB TG TGFBR3 THBS3 THBS4 TICAM2 TIE1 TIGIT TIPE3 TJP2 TLDC2 TLE3 TLR5 TMCO5A TMEM204 TMEM266 TMPRSS6 TNF TNFAIP3 TNFSF10 TOB1 TOX TP53INP1 TPCN2 TPRG1 TRAP1 TRAPPC10 TREX1 TRIM26 TRIM69 TSBP1 TTN TTYH3 UBASH3A UBE2E1 UNC13D USP3 UTS2B VANGL1 VARS1 VDR VIM VOPP1 VWA1 WBP1L WNT10A XAF1 XRCC3 XTBD1 XXYLT1 ZAP70 ZBED2 ZBTB32 ZBTB38 ZC3H12D ZC3H7A ZCCHC14 ZDHHC14 ZDHHC19 ZEB2 ZFAT ZFHX3 ZFP36L1 ZFP36L2 ZFP64 ZMIZ1 ZNF385A ZNF462 ZNF589 ZNF787 ZPBP2

Column: Table_4.xlsx-reannoTregCpGs-Unnamed_1
Caption: our microarray data which overlapped with the 33 Treg-DRs identified from Ohkura et al. (**Supplementary Table 4**)  Click here for additional data file
Genes (13): BIRC3 CUL9 FOXP3 IKZF2 IKZF4 IL2RA ITFG1 LDLRAD4 PHKB PTPRC SPAG16 STAM TNFRSF1B

Column: Table_3.xlsx-RSinExh-Unnamed_10
Caption: shared DMRs overlapped with the exhDMRs (116 overlapping DMRs of 585 Late shared DMRs, **Supplementary Table 3**)  Click here for additional data file
Genes (105): ACSL1 ADGRG1 ANKRD44 ARHGEF18 ATP2A2 BICD1 C11orf21 CAPN2 CCND2 CD160 CD63 CD82 CDC14B CDKN1A CDYL CLDN9 CORO1A CYB561 CYB561A3 DIXDC1 DNAJC6 DSE DUSP5 ERCC3 ETV7 F2RL1 FAR2 FLOT1 FNDC3A FURIN GP1BA GP5 HDAC4 HMGA1 HOPX HOXB2 HPN IDH2 IL12RB2 IL6R INSIG2 IRF5 ISG20 ITGB2 KDM2B LHX9 LPAR5 LPGAT1 LUC7L3 LYSMD2 MAD1L1 MAP1LC3B2 MBD4 MCMBP MOV10 NAXD NBL1 NFATC4 NID1 NOTCH4 NRP2 OSBPL10 OTX1 PANK4 PARP9 PFKFB3 PHLDB3 PIK3R6 POU2F1 PRMT2IP PTGER2 RASSF5 RNF166 RPTOR RRM2 S1PR1 SCD SCIMP SCRN1 SEPTIN9 SH3TC1 SHH SKIDA1 SLC20A2 SLCO3A1 SORL1 SPATA13 SPDYC SSBP3 SUSD1 TET2 TFAP2E TGFBR3 THBS3 TICAM2 TNF TP53INP1 TRAP1 TREX1 UBE2E1 VWA1 WNT10A XXYLT1 ZBTB38 ZFP36L1
